Paper: PMC8179924
Gene lists read by software from the paper's tables and supplementary files (Rummagene). Names were converted to human gene symbols, whatever the organism studied; row order is not kept.

Column: 41420_2021_Article_519.nxml--Name_human
Caption: Total RNA from cells was extracted using TRIzol Reagent and **1**  Primersβ-ACTINGAPDHTFEBLAMP1LAMP2CTSBCTSLCD273CD274CD275CD276CD155CD270GAL3CD70CD252HMGB1HLA-AHLA-BHLA-C
Genes (19): CD274, CD276, CD70, CTSB, CTSL, GAPDH, HLA-A, HLA-B, HLA-C, HMGB1, ICOSLG, LAMP1, LAMP2, LGALS3, PDCD1LG2, PVR, TFEB, TNFRSF14, TNFSF4
